Paper: PMC5992829 (part 3 of 3)
Source: Rummagene, which extracts columns of genes from supplementary tables. Genes are given as human symbols even where the study used another organism, and not in the table's order.

Column: 40478_2018_548_MOESM13_ESM.xlsx-WNT_vs_Cerebelum-gene_symbol
Caption: were determined relative to control cerebellum and then compared between the subgroups (Additional file **13**)  Table S5. List of Differentially expressed proteins. (XLSX 235 kb)
Genes (427): RPS3, RPS15, PSME3, PGK1, TPR, TXN, RPS10, HSP90B1, PSMB5, EIF6, RPS15A, SNRPA1, PCMT1, EIF3C, DDX5, TNC, ATP1A1, SRSF7, PPP2R1A, ACO2, PYGB, RPL18, SEC22B, CKAP4, VDAC3, RPS4Y1, CCT8, RPL10L, RAN, PGRMC1, H2AZ1, UQCRFS1, RPL27A, H3-3A, OLA1, ALYREF, RPL7A, RPL7, TOP2B, CANX, GNB1, RPS28, HSPA5, TUBB4B, RPS2, PKM, DDX39B, RPS4Y2, ATP5MF, HNRNPH1, CS, SFXN1, SLC25A6, RPL35, S100A6, RPL30, PEBP1, HNRNPUL2, H3-5, H2AC20, UGP2, RUVBL2, DLD, DDX17, NAP1L4, PRKCSH, YBX1, CLIC1, KHSRP, FLNA, EIF3CL, SMARCA5, RPL9, NPEPPS, CBX3, MIF, CAPZA1, RPS14, AHNAK, DSTN, GPI, HNRNPC, MYH9, HNRNPR, PSMA6, UGGT1, NAPA, TUBB2A, RPL4, IMMT, RANBP1, FN1, MT-ATP6, ARHGDIA, PHGDH, SPTAN1, CRYAB, RPL27, EIF4H, PDIA4, CALU, SRP14, EEF2, PSMA1, SRRM1, GLOD4, MACROH2A2, LRRC59, PGLS, LDHB, HNRNPH3, PSMB6, NUMA1, IQGAP1, SERPINH1, EEF1B2, ALDOA, LDHA, GNAS, RPL18A, HNRNPA2B1, PFKM, TUBA4A, ENO2, HNRNPF, HK1, NEFM, RTN3, VIM, H4C1, SRSF1, H3-4, RPL11, TOP1, CALR, RPS3A, SNRPF, EZR, G3BP1, HNRNPD, FSCN1, EEF1G, PSMA5, APEX1, RPS5, AK2, S100A11, FBL, NUDC, MDH1, PSME1, RPL23A, RPL12, SCARB2, H2BC5, GNB2, MYH10, CBR1, ILF2, GLUD1, DPYSL2, PGM1, SNRPB, ATP5PB, EEF1D, CTNNA1, MARCKS, HYOU1, PLEC, THRAP3, MYL12B, SLC25A3, COX5A, H2AZ2, ATP5F1C, AP2A2, TUFM, RPL26, RBM8A, HNRNPU, DYNC1I2, ANXA5, NDUFS1, RPL6, CALD1, TRA2B, ILF3, COPB1, ATP5F1B, RCN1, VDAC2, PARP1, GSTO1, DDX1, PDIA3, GOT1, ANP32B, MCM3, MDH2, PDIA6, RPSA, SLC25A11, PSME2, RPL3, SLC25A5, NONO, RPLP0, EIF3A, HNRNPL, TPT1, ST13, ATP5PD, ACTA1, NDUFS3, RPL35A, SNRPE, RPS8, SET, PGAM1, H3C15, CAND1, PCNA, H1-10, PSMC5, HNRNPA1, EIF4B, SERBP1, STMN1, PCBP1, HNRNPA3, RPS27, RPL13A, SNRPD1, PSMA3, HMGB1, ATP5ME, SAFB, SRSF6, HSPB1, RPL19, SNRPD2, RPS24, GNPDA1, HSPA8, LETM1, ACTBL2, HNRNPAB, FKBP10, RBMX, RPS4X, CSE1L, PSMB1, RPS13, RPL10, NME2, P4HB, ATP6V1E1, RALA, RPS11, H1-5, PTMS, SNRPN, GATD3, PSMA8, SNRPD3, YWHAH, SMARCC2, YWHAG, STMN2, MTPN, BCAP31, KCNK15, FUS, ALDH7A1, PSMB2, RPL24, SRSF3, NPM1, NSF, PTBP1, SLC3A2, PRKDC, CLTC, COPZ1, LASP1, SSB, RAD23B, SNRPA, SH3BGRL3, IMPDH2, PSMD3, RPN1, UBE2L3, SNRNP70, KHDRBS1, ATP5PO, PDHB, YWHAB, RPS7, HSPD1, COX4I1, SOD2, IDH1, MOGS, RPS23, ARPC2, GOT2, RUVBL1, YWHAZ, PSMD2, NUCLEOLIN, PSMB3, PRDX4, PSMD7, AHCY, H3C1, ACTC1, RPS6, SF3B3, RPS29, TMED9, PSMB4, XRCC6, UBE2V2, RPS25, PSMA4, SARNP, SSRP1, COX5B, ERP29, PYGL, TMSB4X, ELAVL1, RPL38, PPIB, ANXA6, PGD, TRAP1, GPD2, RPL10A, NUDT21, SAR1A, FKBP3, HNRNPK, SND1, PSMD11, CKB, SF3B2, PSMA7, MAPRE1, ATP5MG, HMGB2, TAGLN2, RPL28, RPLP2, GSN, COQ6, HADHA, EEF1A1, RACK1, SRSF2, RDX, NAPB, ANXA1, ANP32E, RPL29, H2AC18, PRDX5, CFL2, GANAB, COPB2, RPL14, CLIC4, RPL5, RAB6A, UQCRC2, RPS20, CIRBP, HNRNPA0, MT-CO2, XRCC5, PRDX1, CAPZA2, DBN1, TLN1, PAICS, PSMA2, ERH, PA2G4, HPRT1, ACTG1, ATP6V1A, RAC1, AKR1A1, RPL13, RPS19, NACA, RPS18, MACROH2A1, TRIM28, TUBA1B, MTCH2, APRT, H2BC21, ALDOC, ANP32A, DDAH1, LMNB1, SRRT, ACAT1, TMED10, PIP, HSPA9, RAB11B, DYNLRB1, ANXA2, HDGF, RBBP4, SFN, NOP58, TSN, GSTP1, RBM25, PTMA, UCHL1, RAB2A, RPL15

Column: 40478_2018_548_MOESM13_ESM.xlsx-SHH_vs_Cerebellum-gene_symbol
Caption: were determined relative to control cerebellum and then compared between the subgroups (Additional file **13**)  Table S5. List of Differentially expressed proteins. (XLSX 235 kb)
Genes (565): RPL21, ATP5PO, RPL4, FKBP1A, PPA1, RPS10, SRP14, TUBB4B, MDH1, RPS3A, AFG3L2, PSAT1, SRRT, MCM3, IDH3A, COPG1, RPL19, TBCA, AP2A1, FBL, SRSF1, CIRBP, RDX, SF3B3, NUP93, GNAS, NPM1, GTF2I, GNPDA1, HNRNPAB, ST13, XRCC6, HNRNPUL2, CAPN1, RPL10A, RARS1, RBM8A, UBTF, RPS23, RPL28, HMGB2, PLIN3, PFDN1, FSCN1, SSB, RPL12, CKAP4, ATP6V1A, PSMC2, SRSF3, ACTG1, ANP32E, SNRPF, PSMC6, TMED9, EIF4A3, RPS25, DBN1, SNRPE, PSMA1, ILF2, MTHFD1, SAFB, RPS21, SNRPB, NDUFS3, CLTC, PSMD11, EPRS1, RPS14, ANXA1, PRKDC, FN1, ATP5F1C, SLC25A6, CFL1, SLC25A12, YBX1, NOP56, ATP5MG, ARF1, ATP5ME, XPO1, EEF2, NAPA, ELAVL1, H2AC20, EZR, NUCLEOLIN, PPIAL4D, CAP1, IDH2, SLC3A2, RANBP1, TSN, MSN, SOD1, RPS15A, SFPQ, PA2G4, RAB11B, GOT1, VDAC2, H2AZ2, GART, PGM1, CALU, COPZ1, YARS1, PSMA5, RAD23B, HDLBP, CALD1, AK2, SRSF2, RPS13, SRSF7, IMMT, SNRPG, FLNA, GLO1, IPO5, RPL26, PDAP1, PSMA7, SLC25A11, FUS, PSMB5, MAPK1, KHDRBS1, PDCD5, H2BC5, ATP6V1B2, PIP, RPS7, PPIA, ATP1A1, PRKCSH, RPS24, CAPZB, ATP10D, PARK7, SPTBN1, PAFAH1B3, RPLP0, RPL7A, RPS27, TPR, MTCH2, RPL35, RBMX, MIF, DLST, ACO2, FUBP1, RTRAF, SH3BGRL, UCHL1, ACTA1, EIF5A, ENO2, ARHGDIA, DLD, GNB1, IPO9, AKR7L, UBE2L3, SF3A1, HSP90B1, TRIM28, H1-10, NOP58, GATD3, APRT, ATP2A2, ACTR3, AKR7A2, EIF2S1, PABPC1L2A, ATP2B2, SAR1A, HNRNPK, TLN1, PCMT1, ACTC1, PSMA4, ATP5F1D, RPL6, LETM1, PSMB6, NDUFA12, DDOST, PSMA3, RPL13, RAB10, GSTP1, H3C15, H3-3A, ATP5F1A, ABCF1, CLIC4, RALA, EEF1A1, DPYSL3, RPL8, OGDH, RPL18A, RPL11, PGAM1, RPL15, CYB5B, EIF4B, NUMA1, HYOU1, ATP6V1E1, TMSB4X, GOT2, RPL24, COX5B, IMPDH2, RPS9, HNRNPA0, AKR1A1, DDAH1, CCT2, RPL22L1, TTLL12, ZYX, MOGS, MT-CO2, RPL29, HDGF, TOMM70, LRRC59, STMN2, SFXN1, THRAP3, EIF3A, RPL3, RPL13A, RPN1, HNRNPA2B1, RANGAP1, PSMC1, DNM1, RPL27, SYNE1, NDUFB10, SUPT16H, CTPS1, MRPL12, PSMB1, ALYREF, RPS15, EIF4H, RPL10, ACTR3C, CTNNA1, NACA, PRDX1, CSE1L, PSME3, ESYT1, CBR1, YWHAQ, PYGB, NAP1L4, ALDOC, SLC25A3, PRDX4, XRCC5, PTBP1, HNRNPM, UQCRC1, EIF1AY, GNB2, GANAB, CS, VDAC3, FKBP3, SNRNP200, LMNB1, SUMO2, PSMB2, RPS16, USP14, PGK1, SCARB2, TRA2B, H2AZ1, GLUD1, SF3B1, CKB, COQ6, RPS29, EIF6, ACTR3B, ANP32A, NAP1L1, TBCB, ACAT1, CCT8, DDB1, PNP, DHX15, HNRNPF, PSMA2, PDHB, SLC25A4, SCRN1, P4HB, RPS2, EEF1G, H4C1, SMARCC2, AHNAK, PCBP1, UQCRFS1, CPSF6, RPS12, CALR, SMC3, SLC25A5, S100A11, AHCY, PDIA3, PSMA6, PSME2, HNRNPL, SNRPN, EEF1B2, UQCRC2, COPB1, RPSA, SNRPA1, PEBP1, RPS17, PSMD2, RPS6, ALDOA, SSRP1, CBX3, PDIA4, PSMD1, HMGB1, PSMC5, TCP1, JPT1, MAP1B, CFL2, RUVBL2, SERBP1, NUDT5, RPS28, RPL35A, RPS20, TRIM4, RPL31, PARP1, RPL22, UGGT1, PABPC1, GLOD4, APEX1, NUDT21, EIF4A1, RPS19, CMPK1, DYNC1I2, EFTUD2, TOP2B, RPS5, BAX, SOD2, IQGAP1, COPB2, ATP5PB, DUT, HNRNPH3, ATP5MF, TPI1, HNRNPU, ACTR2, NDUFV2, NPEPPS, SMARCA5, SH3BGRL3, CNN3, VIM, CCT7, RPS4Y1, SRSF6, H3-5, RAC1, PEA15, SPTAN1, TUBA1B, SHMT2, PSMD3, NONO, KARS1, DDX39B, EIF3B, SNRNP70, TNPO1, CCT4, DLAT, SF3B2, UQCRB, NME2, ATP5F1B, RUVBL1, EIF3CL, PPIB, HNRNPH1, SNRPD3, RPL23A, PTMS, RPL9, IDH1, RACK1, TKT, DEK, TPT1, HNRNPC, SUB1, ANP32B, RPS11, SET, FHL1, PSMA8, RPLP2, RPS8, COXFA4, DDX46, SEC22B, RPS4X, HNRNPA1, HADHA, TPM3, PGLS, RPL27A, TMED10, NAPB, NSF, PCNA, PTMA, RPS4Y2, RPL17, APMAP, DSTN, DPYSL2, HK1, RAN, COX6C, RPL18, RBM3, NUDC, HSP90AB1, G3BP1, ALDH7A1, FTH1, ANXA2, MDH2, AKAP12, MYH9, EIF3C, TFRC, PRDX5, GPD2, MYH10, RPL14, FH, SNRPA, MYL6, MAP4, NDUFS1, MAPRE1, MYL12B, PDIA6, ATP5PD, H3C1, KCNK15, ERH, PGD, TOP1, SYNCRIP, RPL7, CCT3, NASP, PSMB4, PKM, SARNP, SMARCA4, RPS3, TUBB3, ERP29, BLMH, VCL, SRRM1, TALDO1, KTN1, SNRPD1, ATIC, COX5A, EHD1, H2AC18, EEF1D, RPL10L, RPL38, H3-4, SNRPD2, PGRMC1, RPL5, DPP3, BCAP31, COPA, HSD17B10, COX4I1, SRI, OLA1, RBBP4, H2BC21, OPA1, H1-5, RPS26, KPNB1, CBX1, GPI, PFKM, DDX1, CCT6A, ARF4, PFDN2, PSMB3, NDUFA9, RPS18, PSME1, UBE2K, BTF3L4, CACYBP, HNRNPD, PRPF40A, QDPR, SSR4, KHSRP, CLIC1, RPLP1, RPL30, SERPINH1, PAICS, TAGLN2, STMN1, ILF3, NSUN2, COX7A2, PSMD7, MATR3, HSPA4L, CAPZA1, EIF1AX, CYRIB, SMC1A, ACTBL2, IPO7

Column: 40478_2018_548_MOESM13_ESM.xlsx-Group_3_vs_Cerebellum-gene_symbol
Caption: were determined relative to control cerebellum and then compared between the subgroups (Additional file **13**)  Table S5. List of Differentially expressed proteins. (XLSX 235 kb)
Genes (463): RPS15A, HNRNPDL, NDUFB9, JPT1, SNRPA1, CBR1, FH, STMN1, TUBA4A, SSB, RPL35, SNRPF, H3-5, NSUN2, EIF4H, ACTR2, CLTC, CDC42, PAFAH1B2, SLC3A2, MTCH2, RAB8A, PHGDH, RAB1B, HNRNPA1, NDUFA9, NAPA, SEC22B, RALA, ATP6V1B2, RPL9, COX5A, SNRPB, RACK1, KHDRBS1, AK2, NASP, NONO, AKR1A1, FBL, HNRNPK, APEX1, H3C15, BAX, RPL38, DDOST, EPRS1, DDT, ARPC2, PSMD2, ANXA1, PSMA5, GAPDH, GPD2, H2AC18, DPYSL2, EEF1A1, RPSA, RPL12, CTNNA1, NACA, GTF2I, MACROH2A1, ATP1A3, CKB, COXFA4, SRP14, MYL9, H1-1, H1-3, UBTF, IQGAP1, ATP5F1D, SARNP, SET, ISOC1, PFDN2, HNRNPH1, PDHB, HNRNPU, NPM1, PSMB1, PSMA8, DLD, RPL23A, HSPB6, GNB2, SLC25A6, H1-2, S100A11, NDUFS1, ATP5MK, MACROH2A2, HNRNPD, TOMM22, COPB2, SNRPG, SLC25A12, PAFAH1B3, CLIC4, IDH3A, ATP5F1B, WDR1, NDUFA12, ILF3, RPS18, EEF1E1, MCM3, GSTP1, GNB1, ATP5MF, SNRPE, PSMA1, H2BC21, SFN, DDX39B, PSMA6, SH3BGRL, GLUD1, RBM3, PRDX1, ECPAS, RPS6, GOT1, DDAH1, TMED10, CALU, RBMX, MAP1LC3B2, YWHAB, PSMD8, RSL1D1, PRDX5, SNRPN, QDPR, FSCN1, SUB1, NAPB, RPS4X, STMN2, RPS3A, RPS4Y2, RAB35, ATP5ME, ALDH2, HMGB2, EIF4B, PSMC1, FLNA, NSF, RPL19, SNRPA, RPL10L, CYB5R3, ATP2A2, RPS28, RUVBL1, TBCA, COX5B, RPS17, CIRBP, TUBB4A, DPYSL3, H3-4, ATP6V1E1, BCAP31, HNRNPA3, H3-3A, TALDO1, SNRPD3, HNRNPM, RPL6, TFRC, AHNAK, APRT, RPL3, GDI1, LMNB1, MAPK1, SMARCC2, PPIB, LRRC59, NEFM, PARK7, ATP5F1A, SLC25A5, YBX1, RUVBL2, GPI, CYB5B, FKBP3, MT-ATP6, RPL18, H1-5, TUBA1B, PEBP1, ARHGDIA, PDIA4, LDHA, PGRMC2, AK4, HNRNPA2B1, MDH1, H2AC21, CLIC1, LAMP1, VPS35, PCBP1, SRSF3, DYNLRB1, SSR4, RPS21, OGDH, AP2A1, RPS19, HSPA4L, SSRP1, CCAR2, DEK, HK1, DBN1, PRPF40A, SRSF6, NAP1L4, DDX46, ZYX, RBM14, PCMT1, ATP2B2, CYRIB, HDGF, YWHAG, CAPN2, SMARCA4, PSMA4, RPS8, ALDOC, PTMS, NDUFV2, GNAO1, CAPZA2, IMMT, LETM1, RPL21, PNP, PSMB5, AFG3L2, PSMB2, GOT2, NDUFS8, RPS5, RPLP2, RPS16, U2SURP, HSP90AB1, SNRNP70, SERBP1, ATP5PO, CBX3, HNRNPF, AARS1, GSTM3, ATP5PD, RAB7A, PSMB4, COQ6, RBM25, NOP58, NUDC, RTRAF, RPS3, PSMA3, PSMD7, ERH, RPL31, SRSF2, DUT, SLC25A11, PDIA6, RPL10A, PFKP, NIBAN2, DNM1, ACO2, H2AZ2, H3C1, PRDX4, STAT1, AIFM1, SPTAN1, RAP1A, PSMA7, RPL27A, SCARB2, SFXN1, PCNA, PRKCSH, PRDX2, NUCLEOLIN, ANP32E, TRIM4, SLC25A4, GART, ANXA2, PDAP1, RPS7, SNRPD1, PRKDC, RAP1B, HPRT1, IDH1, UQCRC1, TRIM28, SUMO2, ATP6V1A, RPS23, UBE2L3, NDUFS3, CAPN1, PSME2, RPL5, RBBP7, RPL32, UQCRC2, ERP29, FN1, ATP5PB, RAD23B, PDCD6IP, EIF5A, NME1, EZR, RPS9, CYFIP2, RPL26, HNRNPH3, CNTN1, PURA, PPP2R1A, ENO2, HSPA8, SEPTIN7, ACTC1, ANP32A, TTLL12, CKAP4, PSMD6, NME2, EEF1G, RPL7, HNRNPAB, SNRPD2, TAGLN2, CSTF3, HNRNPC, RPL30, ACOT7, PIP, RAB6A, NUDT21, RPL17, ANP32B, ACTG1, ACTA1, RPL11, SRSF7, H4C1, GNAS, RPL23, RPL10, ALDH7A1, RPS4Y1, RPS29, ATP5MG, GNPDA1, PGD, RPL29, HSPH1, COX4I1, H2AC20, ST13, DDTL, PTMA, GATD3, UQCRFS1, EIF6, RAB1A, RBBP4, VDAC2, SERPINH1, PGLS, RPLP1, YWHAH, RPS24, GSN, MYH9, P4HB, PSME3, SLC25A3, ACTBL2, RPS14, HMGB1, RPL24, TMED9, PGRMC1, H1-10, RPS13, CS, RPLP0, UCHL1, TSN, PSMB6, RPL13, DBI, RANBP1, KTN1, EEF1D, PSME1, STXBP1, CALR, ATP5F1C, HADHA, RPL8, HSP90AA1, MRPL12, COPZ1, MTPN, PGM1, MAP1LC3B, H2AZ1, VAT1L, TPR, MAPRE1, RAC1, RPL18A, SOD2, AP2B1, MYL12B, OPA1, PEA15, DLAT, RPS10, RAB2A, PSAT1, ATP1A1, PYGB, RPS12, SCRN1, RPS20, ALDOA, RBM8A, PFKM, NEFL, MT-CO2, IMPDH2, H2BC5, ESYT1, RPS15, TUBB4B, PFN2, CFL2, PGAM1, RAN

Column: 40478_2018_548_MOESM13_ESM.xlsx-Group_4_vs_Cerebellum-gene_symbol
Caption: were determined relative to control cerebellum and then compared between the subgroups (Additional file **13**)  Table S5. List of Differentially expressed proteins. (XLSX 235 kb)
Genes (438): TMED9, PSMD11, RPL18, UQCRC2, SCARB2, RPS13, ATP1A1, RPL13A, HSPA4L, PTMA, RAB35, PDIA4, SNRPA, PURA, TPT1, SF3B3, ANP32B, PEBP1, ZYX, DECR1, RBM8A, RPS23, GLO1, H1-10, NEFM, RPS10, COX7A2, RPL26, LASP1, CMPK1, COPB2, RPL9, RBM14, ATP5ME, RACK1, ENO1, HADH, DPYSL3, SRSF1, H2AZ1, SAFB, PHGDH, TUBB4A, HMGB2, RPS15, AK4, GATD3, RPL17, PRKDC, ACTBL2, TFRC, RPS7, HSPH1, PSMA1, CALR, DDX1, TALDO1, RCN1, SLC25A11, SUMO2, SERBP1, NEDD8, ATP5PD, TRA2B, RPL10A, H3-3A, RPS19, PRPF40A, ENO2, ACOT7, NIBAN2, SOD2, NASP, VIM, ARL3, KTN1, NAPB, ANXA1, ATP5PO, AKR1A1, FSCN1, GOT2, TPM3, ILF2, ACTA1, ATP5MG, AKR7L, MYL12B, ALDH7A1, BSG, ATP2A2, GLOD4, EIF4B, RPS11, RUVBL1, PPP2R1A, MAP1B, CLIC4, HNRNPK, PA2G4, CBX3, RAB2A, ELAVL1, HSPD1, GMFB, NACA, IDH3A, ANP32A, RPSA, CYB5B, DLST, ACAT1, RALA, PPIB, COX5A, FKBP3, MYO1C, RPS2, ATP5F1B, RPS18, RPS4Y1, TPR, RAB1A, RPL5, H2BC5, MTPN, RPL14, NSUN2, PSMB1, THRAP3, PFKP, IDH1, DDOST, NDUFB10, PSMD2, PRDX3, CSE1L, GNB1, RPL7, PGRMC1, PRDX5, MCM3, ANP32E, MAPRE1, SLC25A3, SRSF3, HMGB1, SMC1A, PSMA4, MDH1, FHL1, PSMA3, YWHAH, PSMB6, H3C15, APMAP, ACTG1, UGGT1, PIP, PSMA2, NAP1L4, STMN1, UBTF, SMARCA4, RPS4X, CNDP2, CLIC1, SRSF2, PSMB5, RPL24, RPS3A, HNRNPA0, PDIA6, RAD23B, NSF, PGK1, EWSR1, EIF4A3, FUS, ATP2B2, PAFAH1B3, UQCRFS1, BCAP31, H2AC20, PTMS, TTLL12, RPL32, SNRPD1, H3-4, TRIM28, DDAH1, DBN1, PGLS, AK1, IMPDH2, SNRPN, GMFG, RPL21, SERPINH1, CAPZA1, CLTC, TAGLN2, NDUFS3, RPL27A, CTNNA1, SNRPA1, EIF6, CORO1C, CFL2, HNRNPH3, SLC3A2, SARNP, PCMT1, PSMB3, TSN, NUDT21, PSMA5, COX5B, TMED10, COX4I1, MRPL12, RAB1B, TUFM, IQGAP1, HDLBP, MT-CO2, PRMT5, GNB2, PDHB, OPA1, NONO, TOP2B, HNRNPC, PSMB2, RPS28, BLMH, RPL12, CIRBP, NUDT5, RPS9, RBMX, RPLP0, ARF1, PFN2, EEF1B2, ATP5MF, SNRNP200, PSME1, OGDH, RPL6, CORO6, SPTAN1, APEX1, PSMA8, PRDX2, AFG3L2, FUBP1, GPI, QDPR, PRDX4, NDUFV2, LRRC59, DARS1, PLS3, NDUFS8, DLD, DPP3, RPL15, SAR1A, TKT, ESD, CBR1, IMMT, HADHA, PRDX1, ATP6V1A, HSP90B1, ERP29, SFXN1, LMNB1, MTCH2, MACROH2A2, P4HB, KPNB1, MAPK1, GLUD1, IPO5, FBL, LETM1, SLC25A4, PAFAH1B2, AKAP12, EZR, PSMA6, HNRNPA1, PTBP1, GART, ACTC1, GNAS, SET, HDGF, RANBP1, VDAC3, PYGB, GSN, AK2, CYRIB, ACTR2, ERH, SMARCC2, CKAP4, EEF1D, NAPA, RBBP4, H2AZ2, AKR7A2, DNM1, ATP6V1E1, GOT1, ARHGDIA, PSMC6, RPS24, DEK, RPS3, GNPDA1, VDAC1, ACO2, CFL1, RPL13, PRKCSH, SNRPB, SLC25A5, PDAP1, PSME3, DLAT, RPL18A, RPL11, LDHB, CALM1, YWHAQ, RPS4Y2, PSMA7, SFPQ, PCNA, MDH2, BLVRB, RPS21, PHB2, RPS29, HNRNPF, AHCY, ATP5F1C, PSME2, VDAC2, H1-5, ETFA, EIF3A, EEF1A1, CAPN1, CS, COPZ1, SSB, RBBP7, RAN, TUBA1B, CKB, PSMB4, MT-ATP6, HNRNPAB, PSMD1, RPS6, UQCRC1, RPL23A, DUT, TRAP1, SPTBN2, NDUFA9, HSP90AB1, SEC22B, STXBP1, H2AC21, HSPE1, ITGB1, ATP5PB, HSPA9, SRSF6, NUDC, TMSB4X, H3-5, RDX, CYB5R3, SRP14, HNRNPU, PFKM, NME2, CNP, PSIP1, YBX1, PDXK, ILF3, HK1, DDX39B, MVP, FN1, ALDOA, CNN3, SLC25A12, SLC25A6, NEFL, NUCLEOLIN, H3C1, RUVBL2, RPS8, NUMA1, TPI1, NDUFS1, PSMD3, STMN2, NOLC1, COXFA4, HNRNPD, RAB11B, DPYSL2, NME1, PGRMC2, H2AC18, PSMD7, MYH9, ESYT1, BAX, TOP1, PGD, TUBB4B, SRSF7, ALYREF, NPM1, RPS5, ATP5F1A
